Source: Rummagene, which extracts columns of genes from supplementary tables. Genes are given as human symbols even where the study used another organism, and not in the table's order.

Genes (14): AREG ATF3 ATP2B1 B4GALT1 B4GALT5 BCL2A1 BCL3 BCL6 BHLHE40 BIRC2 BIRC3 BMP2 BTG1 BTG2
Column: CTM2-15-e70208-s001.pdf-2-ABCA1

Genes (14): CCL2 CCL20 CCL4 CCL5 CCND1 CCNL1 CCRL2 CD44 CD69 CD80 CD83 CDKN1A CEBPB CEBPD
Column: CTM2-15-e70208-s001.pdf-2-BTG3

Genes (14): ACKR3 CCN1 CLCF1 CSF1 CSF2 CXCL1 CXCL10 CXCL11 CXCL2 CXCL3 CXCL6 DENND5A DNAJB4 RIGI
Column: CTM2-15-e70208-s001.pdf-2-CFLAR

Genes (14): DUSP1 DUSP2 DUSP4 DUSP5 EDN1 EFNA1 EGR1 EGR2 EGR3 EHD1 EIF1 ETS2 F2RL1 F3
Column: CTM2-15-e70208-s001.pdf-2-DRAM1

Genes (14): FOS FOSB FOSL1 FOSL2 FUT4 G0S2 GADD45A GADD45B GCH1 GEM GFPT2 GPR183 HBEGF HES1
Column: CTM2-15-e70208-s001.pdf-2-FJX1

Genes (14): ICOSLG ID2 IER2 IER3 IER5 IFIH1 IFIT2 IFNGR2 IL12B IL15RA IL18 IL1A IL1B IL23A
Column: CTM2-15-e70208-s001.pdf-2-ICAM1

Genes (14): IL6ST IL7R INHBA IRF1 IRS2 JAG1 JUN JUNB KDM6B KLF10 KLF2 KLF4 KLF6 KLF9
Column: CTM2-15-e70208-s001.pdf-2-IL6

Genes (14): LAMB3 LDLR LIF LITAF MAFF MAP2K3 MAP3K8 MARCKS MCL1 MSC MXD1 MYC NAMPT NFAT5
Column: CTM2-15-e70208-s001.pdf-2-KYNU

Genes (14): NFIL3 NFKB1 NFKB2 NFKBIA NFKBIE NINJ1 NR4A1 NR4A2 NR4A3 OLR1 PANX1 PDE4B PDLIM5 PER1
Column: CTM2-15-e70208-s001.pdf-2-NFE2L2

Genes (14): PHLDA1 PHLDA2 PLAU PLAUR PLEK PLK2 PLPP3 PMEPA1 PNRC1 PPP1R15A PTGER4 PTGS2 PTPRE PTX3
Column: CTM2-15-e70208-s001.pdf-2-PFKFB3

Genes (14): REL RELA RELB RHOB RIPK2 RNF19B SAT1 SDC4 SERPINB2 SERPINB8 SERPINE1 SGK1 SIK1 SLC16A6
Column: CTM2-15-e70208-s001.pdf-2-RCAN1

Genes (14): SLC2A6 SMAD3 SNN SOCS3 SOD2 SPHK1 SPSB1 SQSTM1 STAT5A TANK TAP1 TGIF1 TIPARP TLR2
Column: CTM2-15-e70208-s001.pdf-2-SLC2A3

Genes (14): TNF TNFAIP2 TNFAIP3 TNFAIP6 TNFAIP8 TNFRSF9 TNFSF9 TNIP1 TNIP2 TRAF1 TRIB1 TRIP10 TSC22D1 TUBB2A
Column: CTM2-15-e70208-s001.pdf-2-TNC

Genes (9): ACP1 AIMP2 AP3S1 APEX1 BUB3 C1QBP CAD CANX CBX3
Column: CTM2-15-e70208-s001.pdf-3-ABCE1

Genes (9): CDC20 CDC45 CDK2 CDK4 CLNS1A CNBP COPS5 COX5A CSTF2
Column: CTM2-15-e70208-s001.pdf-3-CCT7

Genes (9): DHX15 DUT EEF1B2 EIF1AX EIF2S1 EIF2S2 EIF3B EIF3D EIF3J
Column: CTM2-15-e70208-s001.pdf-3-DEK

Genes (9): ETF1 EXOSC7 FAM120A FBL G3BP1 GLO1 GNL3 GOT2 RACK1
Column: CTM2-15-e70208-s001.pdf-3-ERH

Genes (9): HNRNPA2B1 HNRNPA3 HNRNPC HNRNPD HNRNPR HNRNPU HPRT1 HSP90AB1 HSPD1
Column: CTM2-15-e70208-s001.pdf-3-HNRNPA1

Genes (9): KPNA2 KPNB1 LDHA LSM2 LSM7 MAD2L1 MCM2 MCM4 MCM5
Column: CTM2-15-e70208-s001.pdf-3-KARS1

Genes (9): NAP1L1 NCBP1 NCBP2 NDUFAB1 NHP2 NME1 NOLC1 NOP16 NOP56
Column: CTM2-15-e70208-s001.pdf-3-MYC

Genes (9): PCBP1 PCNA PGK1 PHB1 PHB2 POLD2 POLE3 PPIA PPM1G
Column: CTM2-15-e70208-s001.pdf-3-PABPC4

Genes (9): PSMA4 PSMA6 PSMA7 PSMB2 PSMB3 PSMC4 PSMC6 PSMD1 PSMD14
Column: CTM2-15-e70208-s001.pdf-3-PSMA2

Genes (9): RAN RANBP1 RFC4 RNPS1 RPL14 RPL18 RPL22 RPL34 RPL6
Column: CTM2-15-e70208-s001.pdf-3-RAD23B

Genes (9): RRM1 RRP9 RSL1D1 RUVBL2 SERBP1 SET SF3A1 SF3B3 SLC25A3
Column: CTM2-15-e70208-s001.pdf-3-RPS6

Genes (9): SNRPD3 SNRPG SRM SRPK1 SRSF1 SRSF2 SRSF3 SRSF7 SSB
Column: CTM2-15-e70208-s001.pdf-3-SNRPD2

Genes (9): TOMM70 TRA2B TRIM28 TUFM TXNL4A TYMS U2AF1 UBA2 UBE2E1
Column: CTM2-15-e70208-s001.pdf-3-TFDP1

Genes (14): ADORA2B AGL AGRN AK3 AK4 AKR1A1 ALDH7A1 ALDH9A1 ALDOA ALDOB ALG1 ANG ANGPTL4 ANKZF1
Column: CTM2-15-e70208-s001.pdf-5-ABCB6

Genes (14): ARTN AURKA B3GALT6 B3GAT1 B3GAT3 B3GNT3 B4GALT1 B4GALT2 B4GALT4 B4GALT7 BIK BPNT1 CACNA1H CAPN5
Column: CTM2-15-e70208-s001.pdf-5-ARPP19

Genes (14): CD44 CDK1 CENPA CHPF CHPF2 CHST1 CHST12 CHST2 CHST4 CHST6 CITED2 CLDN3 CLDN9 CLN6
Column: CTM2-15-e70208-s001.pdf-5-CASP6

Genes (14): COL5A1 COPB2 CTH CXCR4 CYB5A DCN DDIT4 DEPDC1 DLD DPYSL4 DSC2 ECD EFNA3 EGFR
Column: CTM2-15-e70208-s001.pdf-5-COG2

Genes (14): ELF3 ENO1 ENO2 ERO1A EXT1 EXT2 FAM162A FBP2 FKBP4 FUT8 G6PD GAL3ST1 GALE GALK1
Column: CTM2-15-e70208-s001.pdf-5-EGLN3

Genes (14): GAPDHS GCLC GFPT1 GLCE GLRX GMPPA GMPPB GNE GNPDA1 GOT1 GOT2 GPC1 GPC3 GPC4
Column: CTM2-15-e70208-s001.pdf-5-GALK2

Genes (14): GUSB GYS1 GYS2 HAX1 HDLBP HK2 HMMR HOMER1 HS2ST1 HS6ST2 HSPA5 IDH1 IDUA IER3
Column: CTM2-15-e70208-s001.pdf-5-GPR87

Genes (14): IL13RA1 IRS2 ISG20 KDELR3 KIF20A KIF2A LCT LDHA LDHC LHPP LHX9 MDH1 MDH2 ME1
Column: CTM2-15-e70208-s001.pdf-5-IGFBP3

Genes (14): MED24 MERTK MET MIF MIOX MPI MXI1 NANP NASP NDST3 NDUFV3 NOL3 NSDHL NT5E
Column: CTM2-15-e70208-s001.pdf-5-ME2

Genes (14): P4HA2 PAM PAXIP1 PC PDK3 PFKFB1 PFKP PGAM1 PGAM2 PGK1 PGLS PGM2 PHKA2 PKM
Column: CTM2-15-e70208-s001.pdf-5-P4HA1

Genes (14): PLOD1 PLOD2 PMM2 POLR3K PPFIA4 PPIA PPP2CB PRPS1 PSMC4 PYGB PYGL QSOX1 RARS1 RBCK1
Column: CTM2-15-e70208-s001.pdf-5-PKP2

Genes (14): RRAGD SAP30 SDC1 SDC2 SDC3 SDHC SLC16A3 SLC25A10 SLC25A13 SLC35A3 SLC37A4 SOD1 SOX9 SPAG4
Column: CTM2-15-e70208-s001.pdf-5-RPE

Genes (14): GFUS STC1 STC2 STMN1 TALDO1 TFF3 TGFA TGFBI TKTL1 TPBG TPI1 TPST1 TXN UGP2
Column: CTM2-15-e70208-s001.pdf-5-SRD5A3

Paper: PMC11791753
